Paper: PMC11152705
Source: Rummagene, which extracts columns of genes from supplementary tables. Genes are given as human symbols even where the study used another organism, and not in the table's order.

Column: main.nxml--Gene
Genes (8): MYH6, SCN5A, TNNT2, MYL2, GAPDH, MYH7, SCN1B, MYL7
